Paper: PMC11515202
Source: Rummagene, which extracts columns of genes from supplementary tables. Genes are given as human symbols even where the study used another organism, and not in the table's order.

Column: 12917_2024_Article_4331.nxml-Table_1-Unnamed_1
Genes (18): ACSF2, CAPS, CKB, CNNM2, CSRP1, CYP39A1, DOCK4, DPT, EBP, EIF1AX, ISG15, OCIAD2, PLEKHA2, PPIC, SACK1H, SERPINB8, TNS3, TXNIP

Column: 12917_2024_Article_4331.nxml-Table_2-Unnamed_2
Genes (38): ACD, AHSG, CASP8, CDK2, CEBPZ, CMSS1, COPZ2, CSRP1, CYP39A1, DIMT1, DLGAP4, DPT, GALK2, HBQ1, HMOX1, HOOK3, HYAL3, IFRD1, IMPDH1, IMPDH2, MAVS, MECR, NBEAL2, NOC3L, NUCB1, PLEKHA2, PLEKHG4, PPIC, PSAP, RCN1, RIPK3, RNF214, STON2, TATDN1, TMT1A, TRIT1, USP19, ZYX

Column: 12917_2024_Article_4331.nxml-Table_3-Unnamed_2
Genes (37): ABI1, ACYP1, BIN1, CDC45, CDH2, CHTF18, CLTB, CUTA, CWC22, DAB2, ENTPD3, FAAH, FBL, GPNMB, HSPB6, KRT86, LGALS3, MYL12B, NAP1L1, NFX1, NXF1, PBXIP1, POLE, PRP4K, PUM3, RTCB, SERPINB5, SMARCA4, SUPT16H, TACC1, TBL3, TGM3, TP53, TPBG, TPM4, WDR70, ZCCHC3

Column: 12917_2024_Article_4331.nxml-Table_4-Unnamed_1
Genes (18): ADAP1, ANGPTL2, BST2, CANT1, CTPS2, IFI44, ISG15, MFAP2, MXRA8, NDUFB8, PRSS23, PTX3, RBP4, SERPINB8, TCN2, TNN, TPM4, ZPLD1

Column: 12917_2024_Article_4331.nxml-Table_5-Unnamed_2
Genes (39): AHCYL2, C1S, CANT1, CASP8, CAST, CBFB, DLD, DPP9, GALK2, GET3, GMPPA, GUSB, IMPDH1, IMPDH2, LFNG, LOXL3, LPCAT2, LRRFIP2, LUM, MMP19, MRI1, MVK, OLFML2B, PABPC4, PDCD6IP, PGRMC2, PIR, PRSS23, PUS7, RAB4A, RPRD1A, SEMA3C, SRPRA, TATDN1, TBX19, THBS2, TRIM25, USP19, XPO6

Column: 12917_2024_Article_4331.nxml-Table_6-Unnamed_2
Genes (36): ASPSCR1, BGN, C1QBP, CAPS, CDH2, CFI, CTPS1, CYFIP2, DIS3L2, DPH1, FN1, GM2A, GPRC5D, HAPLN1, HAPLN3, KDM2A, L1CAM, LAMC1, MMP2, MTA1, PCCA, PCOLCE2, PHLDB2, SCFD2, SCG3, SCLY, SGSH, SNRPD1, SSC5D, TBP, THBS1, TRMT13, TXLNG, TXNRD3, UBXN7, VCAN

Column: 12917_2024_4331_MOESM1_ESM.pdf-1-Protein
Genes (11): ACSF2, CAPS, CSRP1, CYP39A1, DPT, EIF1AX, ISG15, OCIAD2, PPIC, SACK1H, TNS3

Column: 12917_2024_4331_MOESM1_ESM.pdf-2-Protein
Genes (9): AHSG, CA3, CKB, DCTPP1, DOCK4, MDK, PTMA, TPM4, TXNIP

Column: 12917_2024_4331_MOESM1_ESM.pdf-3-Protein
Genes (12): CYP39A1, DHRS2, EIF4G1, ISG15, PLEKHG4, RTCB, RTN4, SERPINB5, SMARCA4, SULT2B1, TENM3, TSPAN8

Column: 12917_2024_4331_MOESM1_ESM.pdf-69-Protein
Genes (14): ACSF2, ARFGEF3, CASP14, CLDND1, CUBN, MID1, OCIAD2, PTGIS, PTK2B, RTCB, SLC7A5, TGM3, TPBG, USP9X

Column: 12917_2024_4331_MOESM1_ESM.pdf-83-Protein
Genes (14): ADAP1, ANGPTL2, BST2, CANT1, CTPS2, IFI44, ISG15, MFAP2, MXRA8, PRSS23, TCN2, TNN, TPM4, ZPLD1

Column: 12917_2024_4331_MOESM1_ESM.pdf-84-Protein
Genes (9): COL12A1, FSCN1, HAPLN1, LUM, NDUFB8, PDGFRB, PTX3, RBP4, TPM4

Column: 12917_2024_4331_MOESM1_ESM.pdf-125-Protein
Genes (13): A2M, AARS2, BST2, CANT1, COL14A1, COL1A1, GPRC5C, HGH1, LIPH, MDK, MRPL18, PSMB10, SORD

Column: 12917_2024_4331_MOESM1_ESM.pdf-126-Protein
Genes (11): COL1A1, CRTAC1, ECM1, FN1, HAPLN1, HMGA1, IGFBP6, SLPI, SNU13, TRMT5, XPO6

Column: 12917_2024_4331_MOESM1_ESM.pdf-127-Protein
Genes (9): COL1A1, H3-3A, LETM1, OLFML2B, PACSIN1, QPCT, TNN, WDR3, XPO6
